Paper: PMC8238846
Gene lists read by software from the paper's tables and supplementary files (Rummagene). Names were converted to human gene symbols, whatever the organism studied; row order is not kept.

Column: v1.xml-Table_1-Locus; v1.xml-Table_2-Locus
Genes (5): CCR3, IL10, ADO, IFNGR1, LACC1
